Source: Rummagene, which extracts columns of genes from supplementary tables. Genes are given as human symbols even where the study used another organism, and not in the table's order.

Genes (114): NBN, RHOF, PINK1, PRELID3B, FPGT, DCAF17, SNX24, SSR1, TMCO6, ARMC1, CXCL12, MYBL1, NUDT4, SPDL1, DSPP, GGA2, PDZK1IP1, DCC, SAXO6, KLHL7, DRAM1, MANEA, PTGES3, TOP3B, MCL1, CLK3, DDX18, GPRC5C, CPOX, COQ2, DMXL2, ELF3, CKAP2, RAB2A, CYP1A1, PLCB1, TOR1AIP1, BBLN, TRA2B, AMD1, FBXO11, RPL38, TNIP1, AP1M2, SLC5A3, HLA-C, PHTF2, C1GALT1, NEK2, NUCKS1, RPL27A, ICE2, BUB3, NUP98, EXOG, PRSS22, PNO1, YY1, HLTF, NR1H3, NET1, FANCL, GLMN, AHSP, ZNF267, KDSR, RUSC2, RRP1B, SYNJ2BP, SGK1, HSPA2, THBS1, ATP6V0E1, SMC6, MDM4, XPOT, ANP32E, PRKCI, RAD17, SET, CCPG1, YTHDC2, UBE2K, HAUS3, RBBP8, RPS19, DAAM1, GNA14, MNS1, RPL14, AZIN1, ECT2, PLEKHF1, LTB, IER3, THAP12, DHX32, FSCN1, RHOD, RCC1L, EWSR1, PAQR3, CALR, ZFX, PHACTR2, NSMAF, RCHY1, ACTR3, MAFF, TSPYL4, OLFM1, GDF15, SGMS1, RPL19
Column: pone.0012996.s003.xls-Suppl__Table3-Unnamed_3
Caption: targets with a high degree of similarity of the elicited responses (Figure 5C and **Dataset S2**)  Genes regulated by all compounds (118 genes, P<0.01).(0.08 MB XLS)  Click here for additional data file

Paper: PMC2946317
